Paper: PMC9421343
Source: Rummagene, which extracts columns of genes from supplementary tables. Genes are given as human symbols even where the study used another organism, and not in the table's order.

Column: TJH-39-160.pdf-1-Table_1_Differential_expressio
Genes (19): CPOX G3BP2 GSKIP HSP90B1 IPO5 KPNB1 LRRC8D MAP2K1 NAA50 OSBPL3 PDIA6 PNRC2 RAP1B SCD SEC24C SLC25A37 SSX2IP TNPO1 ZFAND6
